Gene lists read by software from the paper's tables and supplementary files (Rummagene). Names were converted to human gene symbols, whatever the organism studied; row order is not kept.

Genes (10): TWIST1, SERPINB5, ITGA2, TIMP1, ITGB1, RAF1, FAS, PDGFA, BRCA1, EPDR1
Column: kcam-08-05-974473.nxml--Gene
Caption: #1 samples, only seven had a fold change greater than 1.5 (Fig. 1C and **Table 3**)  Top genes found to be altered by PCR Array analysisSERPINB5TWIST1ITGB1EPDR1FASITGA2TIMP1BRCA1RAF1PDGFA

Paper: PMC4594537
